Paper: PMC6682514
Source: Rummagene, which extracts columns of genes from supplementary tables. Genes are given as human symbols even where the study used another organism, and not in the table's order.

Column: aging-11-102115-s001.docx-0-Gene
Caption: the genetic and biological function table of those 43 genes was provided in the **Supplementary Table 6**
Genes (26): CCL5 CD84 KLRC4 CD2 KLRB1 B2M RGS1 CD53 LEF1 FYB1 GZMK CD52 IRF8 RGS18 NLRC3 PTPRC SAMHD1 GZMA CRTAM SH2D1A CLEC2B ARL4C CYTIP CASP1 NELL2 ITK
